Paper: PMC4144464
Gene lists read by software from the paper's tables and supplementary files (Rummagene). Names were converted to human gene symbols, whatever the organism studied; row order is not kept.

Column: main.nxml--Gene_symbol
Caption: these genes, based on Kyoto Encyclopedia of Genes and Genomes (http://www.genome.jp/kegg/), is given in **Table 1B**  Selected genes listed by pathways. The genes categorized by pathway are based on Kyoto Encyclopedia of Genes and Genomes (http://www.genome.jp/kegg/) listingsPDCD1LG2CFLARGPC3FASXAF1
Genes (30): DCLRE1C, DUOX2, IL6, DUSP1, CRYAB, SOD1, PTGS1, CXCL8, JUN, FAS, GPX8, IRF1, PDGFRA, GAPDH, MT1X, GPC3, PTGS2, PDCD1LG2, IFIT2, CXCL10, CXCL11, CFLAR, FOS, STAT2, RPLP0, S100A8, STAT1, TRIM21, XAF1, OXSR1

Column: main.nxml--Oxidative_stress_genes
Genes (7): SOD1, OXSR1, MT1X, GPX8, CRYAB, DUSP1, DUOX2

Column: main.nxml--Immune_system
Genes (6): IRF1, STAT2, JUN, FOS, TRIM21, STAT1

Column: main.nxml--Inflammatory_response
Genes (8): IFIT2, IL6, CXCL8, PTGS1, CXCL11, FOS, S100A8, PTGS2

Column: main.nxml--Apoptosis
Genes (5): FAS, PDCD1LG2, GPC3, CFLAR, XAF1
